Paper: PMC12282190
Gene lists read by software from the paper's tables and supplementary files (Rummagene). Names were converted to human gene symbols, whatever the organism studied; row order is not kept.

Column: jvi.00690-25-s0009.docx-0-Gene
Genes (14): CD163 RAC1 CDC42 SDC4 FCGR1A TLR2 CD48 IL10 COLEC12 IL6 TLR4 CD14 IL4 RHOA

Column: jvi.00690-25-s0010.docx-0-Gene
Genes (5): CD48 TLR2 FCGR1A CD14 SDC4
